Paper: PMC4793762 (part 1 of 2)
Gene lists read by software from the paper's tables and supplementary files (Rummagene). Names were converted to human gene symbols, whatever the organism studied; row order is not kept.

Column: 13104_2016_1976_MOESM1_ESM.xlsx-BC_001_influence-IL1A
Genes (161): BMP8A, IFNA4, CSF3, IL15, GREM2, CD320, CCL3, TNFSF11, CXCL3, FGF2, CCL8, IL10, SECTM1, CXCL2, CCL11, IFNA7, TNFSF18, TNFSF4, GRN, ADIPOQ, BTC, BMP15, CLEC11A, INHBA, TNF, TNFSF14, IFNA2, CXCL12, SCG2, BMP4, CXCL11, IL17A, CCL24, THNSL2, CXCL5, IL22, FASLG, CCL20, CCL25, DKK1, CCL17, CCL18, IL37, CNTF, BMP7, IL21, IL13, ARTN, CMTM6, LEFTY1, CCL23, ANGPTL3, CXCL8, TNFSF13, IL17B, IL16, CXCL14, MIF, GREM1, BMP6, TGFB2, CXCL9, BMP5, IL11, CCN2, AIMP1, CSPG5, PPBP, XCL1, NDP, CTF1, GDF9, FLT3LG, GDF5, CXCL6, AREG, CCL22, IL19, BDNF, ADA2, GDF15, IFNA17, GDF2, CER1, THPO, BMP3, CXCL10, CCL5, NAMPT, CCL19, CCL1, IL6, EFEMP1, CD40LG, EBI3, CX3CL1, LTB, TNFSF9, FAM3C, IL12B, SLURP1, IFNA10, CCL7, CCL14, AMH, IFNA6, EGF, IFNA1, INHBB, BMP2, CLCF1, CCL27, CSF1, CRLF1, GDF11, CCL4, CCL2, CCL13, IFNA16, BMP1, IL18, WNT5A, CXCL1, IFNG, GDF10, AMELX, PF4, IL32, VEGFA, HMGB1, BMP8B, IL12A, GDF3, CSF2, TXLNA, IL7, TNFSF12, AMBN, CD70, LEFTY2, BMP10, IL33, IFNA14, EDN1, TNFSF8, C5, IL36G, IFNA21, IL1B, GPI, IFNA5, TNFRSF11B, CCL16, SPP1, CKLF, PGF, TGFB1, WNT2, LIF, IL1A, IL36A

Column: 13104_2016_1976_MOESM1_ESM.xlsx-BC_001_influence-IFNA4
Genes (179): IFNA13, THNSL2, CD70, XCL1, CTF1, IL6, CCL16, TNFSF13, CCN2, CCL4, TNFSF11, IL36A, NRG1, IFNA4, CCL19, CXCL9, TNFSF15, IFNA17, IFNA14, CER1, IFNA16, FASLG, FGF2, CMTM6, CD40LG, DKK1, BMP10, IL15, IL32, IL10, TNFSF10, EBI3, INHA, BMP6, LIF, TXLNA, CXCL12, CSF3, NAMPT, TNF, IL17A, GDF10, LTB, AREG, IFNA1, CXCL2, PF4, GREM1, BMP2, SLURP1, CCL13, CCL1, TNFSF12, ADA2, IL19, MSTN, VEGFA, TNFSF18, CD320, IFNA8, WNT7A, SCG2, CCL24, ARTN, KITLG, IL9, CSF2, IL2, CXCL10, IL3, FLT3LG, BDNF, BMP15, SECTM1, IFNA6, CXCL14, CKLF, IL11, IL4, BMP4, EFEMP1, CCL5, EGF, LTA, IL36G, IL26, CXCL11, BMP8A, FAM3C, IL21, CXCL8, BTC, IFNG, BMP8B, TGFB1, TGFB2, IL22, INHBB, CCL14, TNFSF9, WNT5A, IFNA10, IL1A, IL7, CCL8, BMP5, IL18, IFNA2, IFNA5, GDF2, IL12A, IL37, CSF1, TNFSF4, HMGB1, IL1B, PF4V1, C5, CLEC11A, BMP1, CCL21, IFNA21, IFNW1, AMBN, MIF, CXCL5, CX3CL1, GDF5, IL33, PPBP, ANGPTL3, TNFSF14, CCL18, IL17B, IL12B, IL5, CLCF1, EDN1, TNFRSF11B, GDF11, GPI, BMP3, CCL2, CCL22, ADIPOQ, CXCL3, CXCL6, IL16, CSPG5, WNT1, SPP1, CCL20, BMP7, CXCL1, IL36RN, GRN, AMH, CRLF1, CCL25, CCL17, TNFSF8, GDF3, GDF15, OSM, CNTF, THPO, IFNA7, CCL3, IL23A, GREM2, CCL11, IFNB1, INHBA, CCL23, LEFTY2, WNT2, PGF, NDP, IL25

Column: 13104_2016_1976_MOESM1_ESM.xlsx-OC_001_influence-IL18
Genes (154): IFNA13, IL37, SCG2, LTB, IL17B, CCL27, CCL8, IFNA14, CD70, CXCL12, BMP10, IL6, BMP8B, CXCL9, CD40LG, WNT7A, GDF11, FGF2, CCL16, CCL20, CXCL11, IFNG, NAMPT, BMP1, IL21, FLT3LG, IL36G, SPP1, IFNA5, BMP5, GREM1, GDF10, CSF1, BTC, FAM3C, CTF1, IL15, IFNA1, WNT2, BMP4, EDN1, IL17A, CXCL1, ANGPTL3, MIF, IL16, EGF, CCL18, CCL1, IL36A, GDF5, ADIPOQ, TNFSF13, IL32, HMGB1, IFNA16, CSF3, INHBB, INHBA, TNFSF18, WNT5A, CCL3, CCL17, SLURP1, VEGFA, THPO, IL18, CCL23, IFNA10, CCL7, AMELX, CXCL10, ADA2, EBI3, IFNB1, FASLG, IL12B, BMP7, CX3CL1, AREG, PGF, CCL2, BMP3, CSF2, TGFB1, LEFTY2, AMH, GDF3, BDNF, CCL25, CSPG5, CCN2, GDF2, GREM2, CXCL6, IFNA4, IL33, TXLNA, BMP6, BMP2, IFNA8, TNFSF10, IFNA2, CCL11, TNFRSF11B, CLCF1, GRN, SECTM1, CMTM6, AMBN, C5, CCL4, AGT, CCL22, DKK1, CXCL2, TNFSF12, CXCL14, CXCL3, LIF, IL7, GPI, IL1B, CRLF1, IFNW1, NRG1, CXCL8, CXCL13, XCL1, IFNA7, AIMP1, GDF15, BMP15, NDP, CCL19, IFNA21, TNF, CLEC11A, CKLF, CCL13, IL24, IL10, CCL24, BMP8A, CCL5, ARTN, EFEMP1, CCL14, TNFSF4, CD320, IL36RN, IL13, CXCL5, CCL21

Column: 13104_2016_1976_MOESM1_ESM.xlsx-OC_001_influence-TXLNA
Genes (172): IL22, TNFSF9, CD70, IL17A, TNFSF10, CCL22, CXCL2, IL33, IL9, EGF, AREG, IFNW1, IL12B, GDF15, IL23A, CCL25, TNFSF11, CMTM6, ADA2, INHA, TNFSF13, IL1B, CSF1, IFNA14, GDF5, IFNA8, CXCL3, IFNA6, C5, TNFRSF11B, IFNG, BMP3, NDP, INHBB, MIF, IL24, CCL4, IL6, IFNB1, TNF, GDF10, IL36A, CCL2, BMP7, IL1A, XCL1, BMP2, CLCF1, IL21, CXCL6, LTA, OSM, IFNA16, IL37, PGF, GDF3, VEGFA, IL7, IFNA13, IL17B, CCL27, NAMPT, IL13, BDNF, AMH, CXCL9, CCL3, IFNA21, CCL5, BMP8A, TNFSF18, IL5, BMP1, THNSL2, INHBA, EFEMP1, IL18, CSPG5, NRG1, SCG2, SECTM1, IFNA7, CCL16, HMGB1, CXCL1, WNT7A, TNFSF4, IL36G, IL15, GREM1, CCL20, BMP6, CCL11, CD320, GREM2, FLT3LG, CCL13, CXCL10, IL25, CXCL13, CLEC11A, IFNA1, CCL7, GDF2, GDF11, CTF1, IL36RN, BMP15, BMP5, GDF9, CXCL12, CCL23, CXCL8, BMP10, IL32, IFNA10, PF4V1, CER1, MSTN, CNTF, ADIPOQ, TNFSF14, SPP1, IL16, BMP4, CCN2, LEFTY2, CCL8, IL4, TNFSF8, GPI, TGFB1, TNFSF12, LIF, WNT5A, TGFB2, FAM3C, IL11, FGF2, IL2, IL12A, TNFSF15, CSF2, KITLG, BTC, CSF3, CCL17, CXCL5, CCL19, IFNA4, IL10, FASLG, CXCL14, BMP8B, LTB, ANGPTL3, IL19, ARTN, IFNA2, CX3CL1, AMELX, CXCL11, IFNA17, CRLF1, GRN, EDN1, DKK1, TXLNA, AIMP1, CCL14, CKLF, IFNA5

Column: 13104_2016_1976_MOESM1_ESM.xlsx-LC_001_influence-EFEMP1
Genes (133): IL15, IFNW1, IL36A, NDP, CXCL12, CXCL1, IL23A, TNFSF4, TNFSF15, IL32, IFNG, AGT, AMELX, IL22, GPI, MSTN, CXCL6, AMBN, GRN, TNFRSF11B, AREG, BMP10, CLEC11A, TNFSF8, CCL25, CXCL13, CSF1, BMP5, INHA, NAMPT, CTF1, IL11, CCL22, CX3CL1, CCL11, BTC, AIMP1, CER1, GDF10, EFEMP1, GDF9, TXLNA, BMP7, IL17A, GDF3, BMP8B, IL9, IFNA7, LTA, CNTF, CRLF1, CCN2, IL1A, IL6, CCL16, CSPG5, HMGB1, CD40LG, WNT1, GDF15, IL24, IL7, ANGPTL3, IFNA4, PGF, IFNA21, WNT2, CSF3, CCL19, GDF2, IL3, IL4, TGFB1, CCL18, IFNA13, BDNF, BMP1, BMP8A, CCL13, IL1B, CMTM6, VEGFA, BMP2, THPO, CCL21, IL19, KITLG, MIF, IL16, PPBP, EGF, EDN1, IL36G, CCL14, GREM2, LEFTY2, CCL4, BMP3, SPP1, IFNA5, CCL8, GREM1, FASLG, CXCL3, INHBB, FGF2, CCL24, CXCL5, NRG1, BMP4, ADA2, C5, IL21, BMP6, ARTN, FAM3C, CXCL14, IL37, IL36RN, CD70, CXCL9, INHBA, CCL5, CKLF, IL5, EBI3, CCL7, FLT3LG, CXCL2, DKK1, CXCL10, CLCF1, CCL3

Column: 13104_2016_1976_MOESM1_ESM.xlsx-LC_001_influence-IFNA17
Genes (148): CXCL8, PPBP, GDF5, LTA, GDF10, PGF, CCL20, IFNA2, CCL3, CD70, VEGFA, IL5, IFNA4, CCL24, CCL8, TGFB2, FAM3C, TNFSF4, NDP, CCL11, IL23A, CLCF1, CTF1, CCL4, IFNA13, SPP1, IL36G, CXCL10, IL6, CCL13, FLT3LG, CSF3, IFNA14, CCL7, TGFB1, CXCL3, CXCL12, IL33, OSM, GREM2, LEFTY2, CXCL14, CD40LG, CCL5, THPO, CCL23, IFNA21, CCL14, NAMPT, IL10, CRLF1, CXCL9, CER1, IL19, IFNA17, CCL2, TXLNA, CCN2, IFNW1, WNT7A, CNTF, GDF3, INHA, SCG2, CCL21, LTB, WNT5A, BMP4, EGF, SLURP1, TNFSF11, AREG, CXCL1, MIF, XCL1, IL17A, IL18, CXCL2, BMP10, IL36RN, IL1A, IL25, BMP15, AGT, FGF2, CXCL5, BMP2, IL37, TNFSF18, GDF15, WNT2, IL9, BMP5, BMP1, AMELX, EBI3, NRG1, BTC, CMTM6, IL3, CD320, TNFSF14, AIMP1, CCL25, LIF, MSTN, EDN1, IL15, GREM1, IFNA16, IL22, CCL18, CSPG5, IL7, IL1B, WNT1, CCL19, TNFSF10, IL32, PF4, EFEMP1, TNFRSF11B, TNFSF13, TNFSF15, SECTM1, HMGB1, CSF2, CXCL13, BMP3, TNFSF9, IL11, INHBA, AMBN, INHBB, BDNF, CXCL11, C5, CKLF, IL16, CCL17, IFNA7, IFNG, ARTN, IL21, TNFSF8, CX3CL1, IL36A, GRN

Column: 13104_2016_1976_MOESM1_ESM.xlsx-BC_0_1_correlation-element_1
Genes (182): IL12B, AMH, CXCL5, MSTN, IFNA1, BTC, KITLG, LTA, BMP8B, AMELX, TNFRSF11B, CNTF, IL36G, SECTM1, IFNA4, TNFSF15, BMP8A, BMP5, TNFSF10, THNSL2, INHBA, IFNA8, INHBB, PGF, CCL23, IL13, IL9, CSPG5, ARTN, CCL8, IFNA6, IL37, IFNW1, CXCL12, IL17B, IL19, CCL25, CCL2, TNFSF4, IL21, CLEC11A, CCL18, DKK1, BMP7, IL4, IL10, CXCL13, IL25, PPBP, EDN1, HMGB1, CCL20, CER1, TGFB1, NRG1, CTF1, AIMP1, CKLF, AMBN, AREG, IFNA14, EBI3, EFEMP1, IL26, TGFB2, CCL21, CX3CL1, IFNA13, CMTM6, CLCF1, FAM3C, IL7, CCN2, CCL1, TNF, BMP4, BMP1, IL12A, CCL27, CD70, TNFSF18, IL11, OSM, IL18, IFNA10, CCL22, CSF1, IL17A, NDP, ANGPTL3, GPI, IFNG, C5, CCL11, TNFSF12, IFNA21, SLURP1, GREM2, IL24, TNFSF9, LEFTY1, IL33, ADA2, LEFTY2, IL1B, CCL16, TNFSF14, IL36A, LTB, PF4, AGT, IL5, CSF2, TNFSF11, CD320, CXCL11, CCL19, CXCL2, GDF10, LIF, IL23A, IL22, IL36RN, CCL4, IL1A, CRLF1, CXCL9, MIF, BMP2, WNT1, CCL7, CD40LG, IFNA5, BMP6, GDF2, CCL24, GDF5, ADIPOQ, CCL17, IFNB1, IFNA16, BMP10, IL3, IFNA7, CXCL6, IL32, GDF9, PF4V1, FLT3LG, CSF3, NAMPT, FGF2, CXCL8, CCL14, GREM1, SPP1, GRN, TNFSF8, GDF15, INHA, BDNF, IL15, TNFSF13, GDF3, IFNA17, FASLG, IL6, CCL5, BMP15, IFNA2, IL2, CCL3, BMP3, THPO, CCL13, CXCL1, CXCL3, CXCL14, CXCL10, EGF, IL16, GDF11

Column: 13104_2016_1976_MOESM1_ESM.xlsx-BC_0_1_correlation-element_2
Genes (181): IL26, C5, HMGB1, CXCL6, CCL3, INHA, TXLNA, IFNB1, TNFRSF11B, CD40LG, CSF1, CXCL5, IL11, BTC, IL16, CCL16, IFNA5, CCL2, IFNG, IFNW1, IL32, IL19, CXCL9, THPO, SECTM1, IFNA7, CMTM6, GDF3, WNT2, BMP6, LEFTY2, CD70, GDF9, BMP1, BMP7, IL6, TNFSF15, IFNA21, IFNA1, CCL1, CCL24, FLT3LG, CXCL12, PF4, BMP2, EFEMP1, IL25, IL1A, CXCL8, EGF, IL36G, AREG, GDF11, GDF15, CNTF, LTA, WNT1, TNFSF4, CCL27, INHBA, WNT5A, IL33, TNFSF18, CLCF1, TNFSF12, CXCL10, IL18, INHBB, CSF3, BMP15, FASLG, FAM3C, FGF2, CLEC11A, LEFTY1, CCL18, CXCL14, GDF2, BMP3, EBI3, IL15, SLURP1, NDP, IL3, GREM1, IL7, IL36A, CD320, CCL8, IL37, IL12A, IL17B, ADA2, KITLG, CRLF1, CCL14, IFNA4, CX3CL1, CCL23, CSF2, IL2, TNF, TNFSF9, GREM2, CXCL2, GDF5, THNSL2, PPBP, NAMPT, IL23A, LTB, IL4, IL5, OSM, CCL4, IFNA13, IL10, DKK1, CXCL1, CSPG5, CXCL3, CXCL11, TNFSF13, AMH, CCL7, GPI, CTF1, GDF10, XCL1, IL1B, MSTN, CCL17, IL12B, BDNF, IFNA10, TGFB2, BMP8B, CCL5, TNFSF14, IL24, NRG1, IL22, IFNA2, TGFB1, PGF, IFNA8, IFNA6, CCL22, IFNA14, IL13, IL17A, SCG2, IFNA17, BMP10, SPP1, LIF, CXCL13, ARTN, CER1, BMP5, TNFSF8, VEGFA, BMP4, GRN, TNFSF11, CCL25, IL36RN, CKLF, IFNA16, IL9, EDN1, CCL13, PF4V1, ANGPTL3, TNFSF10, CCN2, CCL11, IL21, MIF, WNT7A, BMP8A

Column: 13104_2016_1976_MOESM1_ESM.xlsx-BC_0_05_correlation-element_1
Genes (181): CXCL14, CSF3, ANGPTL3, IL7, THNSL2, TNFSF10, IL12A, CCL4, CCN2, CCL16, IL15, CXCL12, CX3CL1, FAM3C, INHBB, INHA, BMP7, CCL7, NDP, GRN, IL32, SPP1, CNTF, CCL23, TNFSF18, C5, IL10, IFNA13, PF4, IL1B, IL2, AIMP1, ADIPOQ, CCL11, TNFSF12, TNFRSF11B, IFNA4, CXCL5, CCL27, THPO, CCL24, GPI, BMP2, SLURP1, CCL1, IFNA16, CSF2, CD40LG, GREM2, LTA, CCL3, CCL25, MSTN, IL37, CCL5, EGF, IFNA6, CXCL1, GDF11, CER1, TGFB2, CD70, INHBA, BMP3, EBI3, NAMPT, IL36G, CXCL11, BMP10, MIF, EDN1, IL18, IL23A, CCL22, GREM1, CCL19, BMP4, IL36RN, CXCL9, CCL20, IL26, IL21, BMP15, IFNB1, ARTN, WNT1, TNFSF11, AMBN, CXCL10, AREG, CXCL8, BTC, IL5, EFEMP1, OSM, IFNA10, PPBP, BMP5, CCL8, IL1A, TGFB1, BMP1, CCL14, IL19, IL13, IFNA7, GDF10, IL12B, IFNA14, CCL21, TNFSF14, IL36A, TNFSF15, IL6, IL24, CCL17, FLT3LG, CCL2, LEFTY1, IFNA5, HMGB1, GDF2, IFNA1, BMP8B, PGF, CLCF1, IFNA8, CLEC11A, AMH, BMP6, CD320, TNF, ADA2, TNFSF13, IL11, CXCL6, BDNF, CKLF, IL25, IFNA2, CSF1, CSPG5, CXCL13, CRLF1, CTF1, IFNA21, CMTM6, PF4V1, IL17A, CCL13, IL4, KITLG, GDF5, GDF9, LEFTY2, IL3, CCL18, TNFSF4, GDF3, AMELX, LTB, IFNW1, FASLG, GDF15, IFNG, IL9, IL22, IL16, IFNA17, BMP8A, TNFSF8, NRG1, IL17B, FGF2, CXCL2, SECTM1, LIF, IL33, AGT, CXCL3, DKK1

Column: 13104_2016_1976_MOESM1_ESM.xlsx-BC_0_05_correlation-element_2
Genes (180): CCN2, CSF1, INHBB, IL12A, FLT3LG, GDF3, IL2, TNFSF4, IL18, CX3CL1, LTB, NRG1, EFEMP1, CCL4, CER1, CCL17, ANGPTL3, BMP15, IFNB1, GREM2, IL24, BMP5, CCL5, THNSL2, CXCL10, IL36G, NDP, TNFSF15, GDF9, BDNF, CCL24, CCL22, IL36A, CCL16, IFNA13, SPP1, EBI3, IFNA21, TNFSF8, GDF2, CSF3, IL3, IL19, CSPG5, TNFSF18, GREM1, CXCL5, CD70, TNFSF13, IFNG, SECTM1, CTF1, TNFSF11, GDF11, CCL3, IL15, MSTN, IFNA17, CXCL11, CCL27, CCL8, GDF5, LEFTY2, CXCL9, SLURP1, CCL23, IFNA4, IFNA2, CNTF, THPO, WNT5A, LTA, DKK1, BMP8A, IFNA6, GRN, IFNA10, CCL11, IFNA8, TNFSF14, C5, AREG, EGF, CCL2, FAM3C, AMH, CMTM6, MIF, TNFSF10, IL32, IL6, IFNA1, PGF, BTC, WNT2, IL1A, TGFB1, WNT7A, BMP1, IL7, XCL1, HMGB1, CXCL8, PF4V1, CLEC11A, IL37, IL25, CLCF1, EDN1, TNFRSF11B, INHA, BMP3, WNT1, BMP4, IL17B, CCL7, CXCL13, CCL13, CSF2, GDF10, TNFSF9, NAMPT, FASLG, GDF15, SCG2, FGF2, IL1B, TNFSF12, BMP8B, BMP2, IL17A, IFNA7, IL21, BMP6, CCL14, KITLG, IL26, BMP7, CXCL12, TGFB2, CRLF1, INHBA, IFNA5, IL5, CCL25, IL16, IL22, CXCL3, CD320, CKLF, LEFTY1, IL4, PF4, PPBP, CXCL6, CD40LG, CXCL2, IL11, VEGFA, IL12B, LIF, IFNW1, IL33, IL23A, IL36RN, CCL18, OSM, IFNA14, CXCL1, BMP10, GPI, TXLNA, ADA2, TNF, CCL1, IFNA16, IL13, IL9, CXCL14, IL10

Column: 13104_2016_1976_MOESM1_ESM.xlsx-BC_0_01_correlation-element_1
Genes (177): TNF, INHA, CCL14, TGFB1, AMH, AMELX, GDF2, PF4, IL25, SPP1, IL32, BMP10, ADIPOQ, AGT, FAM3C, ANGPTL3, IFNA14, CCL16, IFNA10, IL16, IL19, TNFSF14, IL21, TNFRSF11B, EFEMP1, IFNA8, CCL18, TNFSF13, BMP2, CXCL9, TNFSF12, IFNA21, C5, IFNA6, CCL1, PGF, CXCL11, CCL13, GREM2, MIF, IL36RN, IFNA5, LTB, GDF3, IL17A, BMP15, BMP4, BMP8B, IL2, CCL4, IFNA16, CCL21, GPI, CXCL1, CCL22, PF4V1, CXCL12, IFNA17, THPO, DKK1, IL9, IL23A, CCL17, CXCL14, IL7, CD70, IFNA1, CCL11, TNFSF10, CCL7, LIF, SLURP1, IL3, CKLF, BMP7, ARTN, HMGB1, IL36G, CCL23, LEFTY1, BMP6, NRG1, IFNG, CXCL10, CRLF1, EDN1, CXCL5, CSF2, CXCL8, GDF5, IFNA2, THNSL2, IFNA13, IL22, CLCF1, ADA2, CCL24, CXCL2, IFNB1, IL13, TNFSF8, TGFB2, CCL27, CD40LG, IL1B, IL5, GDF10, IL6, CMTM6, IL12B, WNT1, IFNA7, CCL2, CSPG5, IL36A, CNTF, KITLG, IL15, NAMPT, EBI3, CCL8, IL37, CCL25, AIMP1, IL10, CSF1, CXCL13, FASLG, FLT3LG, CX3CL1, BTC, GREM1, IL24, LEFTY2, LTA, CCN2, EGF, CCL5, CSF3, OSM, IL11, CXCL6, CXCL3, CLEC11A, TNFSF18, GDF11, AMBN, GDF9, IL1A, IL17B, IL18, GRN, BMP1, CER1, CCL19, IFNA4, INHBB, INHBA, TNFSF15, FGF2, IL26, CTF1, AREG, IL4, TNFSF4, BMP8A, CCL20, MSTN, IL12A, GDF15, IFNW1, IL33, BDNF, CD320, BMP3, BMP5, CCL3

Column: 13104_2016_1976_MOESM1_ESM.xlsx-BC_0_01_correlation-element_2
Genes (176): BMP3, WNT1, IFNA14, CXCL6, GDF2, IFNW1, SCG2, IL6, IL24, CCL14, CXCL12, IL16, IFNA1, CNTF, IL13, GRN, PF4, TNFSF11, TNF, FASLG, CXCL9, IL21, EGF, AREG, CCL17, IL10, GDF15, CCL13, PGF, IFNA8, CER1, TGFB2, CCL1, GDF10, INHBA, GREM1, IL2, LIF, CCL24, PF4V1, FGF2, CLEC11A, KITLG, GDF5, CD70, EBI3, EDN1, IL36G, WNT2, IFNA10, SECTM1, CXCL3, BMP8B, GDF3, CTF1, IL36A, IL22, CXCL11, IL23A, CD40LG, CSF1, GREM2, CCL3, BDNF, IL11, GPI, IL33, CLCF1, CCL7, CX3CL1, IFNA6, IFNA17, ADA2, TNFSF14, IL7, IFNB1, CXCL5, BMP15, OSM, LTA, INHA, CCL11, CD320, TNFRSF11B, TGFB1, TNFSF9, NDP, BMP1, BMP8A, CRLF1, BMP7, TNFSF10, IL1A, MSTN, SLURP1, BTC, CXCL14, IFNG, IL26, IL9, TNFSF8, TXLNA, TNFSF15, IFNA21, IFNA2, CCL5, THPO, IFNA4, IFNA7, BMP4, EFEMP1, SPP1, BMP2, IFNA16, CSF2, BMP10, BMP6, IFNA13, TNFSF13, C5, NAMPT, CSF3, IFNA5, CCL22, LTB, IL3, IL37, CXCL8, IL1B, DKK1, IL5, CXCL10, XCL1, WNT5A, CCL23, LEFTY2, CCL25, LEFTY1, CCL4, CXCL1, HMGB1, IL15, IL25, CSPG5, IL17A, GDF11, CXCL2, TNFSF4, WNT7A, CCL8, IL12B, TNFSF18, MIF, TNFSF12, VEGFA, CCL16, IL12A, CMTM6, INHBB, PPBP, CCL27, IL17B, IL18, THNSL2, IL36RN, CXCL13, IL4, CCN2, FAM3C, IL19, FLT3LG, NRG1, CKLF, CCL18, BMP5, IL32

Column: 13104_2016_1976_MOESM1_ESM.xlsx-OC_0_1_correlation-element_1
Genes (172): LTA, NDP, CCL8, KITLG, BMP5, HMGB1, CXCL6, CD70, GDF2, CD40LG, INHBA, IL23A, INHA, CCL21, C5, SECTM1, CCN2, IL17B, CCL23, GDF9, IL3, IL13, TXLNA, ANGPTL3, BDNF, IL12A, CXCL2, CD320, IL2, IL7, BMP10, NAMPT, CXCL11, IFNA17, IFNW1, TGFB1, CCL22, AGT, THPO, GREM2, CNTF, TNFSF13, CER1, CCL14, EFEMP1, CCL3, CSF1, IL36G, BMP2, CCL7, IL9, BMP4, EBI3, IFNA13, LEFTY2, CXCL8, CKLF, IL36A, FASLG, FLT3LG, EGF, GDF11, NRG1, CCL18, BMP7, IFNA8, PF4, GPI, CXCL9, IL10, IL18, MIF, SCG2, GRN, IL1A, CXCL5, CMTM6, ARTN, BMP6, WNT7A, CCL25, IL4, DKK1, CXCL3, CTF1, CCL13, AMBN, IL36RN, CCL11, BMP3, CXCL12, BMP8B, CSPG5, CCL27, IL5, IL15, GDF3, LIF, AIMP1, ADIPOQ, CXCL1, CSF2, GDF5, IL17A, CLEC11A, IL19, IL22, IFNA1, TNFSF4, IFNA5, IFNB1, GREM1, IL12B, CXCL13, FGF2, AMELX, CCL1, IL33, IFNG, IFNA7, CLCF1, IL32, BMP8A, PGF, CCL24, IL11, GDF15, IFNA14, IFNA2, AREG, CCL19, CX3CL1, TGFB2, CCL17, LTB, INHBB, IL24, BMP15, IL37, CCL20, IFNA16, IL26, CCL16, CXCL14, GDF10, SLURP1, IL1B, IL16, CRLF1, AMH, IFNA21, CXCL10, CSF3, IL6, BTC, IFNA6, FAM3C, EDN1, PF4V1, PPBP, ADA2, IL25, IL21, CCL5, IFNA4, CCL2, MSTN, CCL4, IFNA10, THNSL2, BMP1, SPP1
